Gene lists read by software from the paper's tables and supplementary files (Rummagene). Names were converted to human gene symbols, whatever the organism studied; row order is not kept.

Genes (5): IGFBP4, ATG7, NEGR1, MPEG1, ISY1-RAB43
Column: 12958_2022_951_MOESM4_ESM.docx-0-Gene_name
Caption: Table SIII. The set parameters for the PCR conditions are shown in Supplementary Table S**IV**  Additional file 4: SupplementaryTable SIV. mRNAs with potential binding sites formiR-188-3p

Paper: PMC9202134
